Paper: PMC10031099
Gene lists read by software from the paper's tables and supplementary files (Rummagene). Names were converted to human gene symbols, whatever the organism studied; row order is not kept.

Column: fendo-14-990078.nxml--m6A_genes
Caption: of m6A modulators were compounded by Shanghai Sangon Biotechnology Co.Ltd (China), as shown in **Table 2**  Sequences of m6A gene-specific primers used for RT-qPCRForward primerFTOFMR1YTHDC2RBM15WTAP
Genes (5): FTO, WTAP, YTHDC2, FMR1, RBM15
